Paper: PMC8242051
Gene lists read by software from the paper's tables and supplementary files (Rummagene). Names were converted to human gene symbols, whatever the organism studied; row order is not kept.

Column: main.nxml--Gene
Caption: 7 member 9 (SLC7A9), and fatty acid transport protein 4 (SLC27A4) are shown in **Table 2**  Genes and primer sequencesβ-actinOccludinTJP1SGLT1GLUT2SLC38ASLC7A9SLC27A4
Genes (5): SLC27A4, SLC2A2, SLC5A1, SLC7A9, TJP1
